Paper: PMC5732697
Gene lists read by software from the paper's tables and supplementary files (Rummagene). Names were converted to human gene symbols, whatever the organism studied; row order is not kept.

Column: oncotarget-08-102888-s001.xlsx-Table_SI_2_Somatic_variants-Gene
Caption: panel for aggressive B-cell lymphomas including 38 recurrently mutated genes described in the literature (**Supplementary Table 1**)
Genes (14): ATM BRAF CARD11 CCND3 CD79B CREBBP KMT2D MYD88 PIM1 PLCG2 PRDM1 STAT3 TCF3 TNFAIP3

Column: oncotarget-08-102888.nxml--Ref_Alt
Caption: We designed a targeted sequencing panel for aggressive B-cell lymphomas including **3**  Non-synonymous somatic variants identified in PB-DLBCL samplesPIM1frameshift_variantCREBBPCD79BmissensestopgainKMT2DCARD11CCND3ATMMYD88splice_donor_variantsplice_acceptor_variantstart_lost
Genes (11): BRAF CD79B CREBBP KMT2D MYD88 PIM1 PLCG2 PRDM1 STAT3 TCF3 TNFAIP3

Column: oncotarget-08-102888.nxml--Gene
Genes (8): ATM CARD11 CCND3 CD79B CREBBP KMT2D MYD88 PIM1
